Gene lists read by software from the paper's tables and supplementary files (Rummagene). Names were converted to human gene symbols, whatever the organism studied; row order is not kept.

Genes (5): CCL11 CLEC2B IL13RA1 MAN2A1 MAT2B
Column: BIMJ-65-0.nxml--Gene_ID
Caption: to progression or death from bladder cancer (Top 5 genes are shown in Table **4**)  Top influential genes on bladder cancer survival selected by RAENIL13RA1CLEC2BMAN2A1MAT2BCCL11

Paper: PMC10087963
